Paper: PMC9712781
Gene lists read by software from the paper's tables and supplementary files (Rummagene). Names were converted to human gene symbols, whatever the organism studied; row order is not kept.

Column: Table1.XLS-Supplementary_Table_1-NFE2L2
Caption: Click here for additional data file
Genes (18): ATP7A, ATP7B, CDKN2A, DBT, DLAT, DLD, DLST, FDX1, GCSH, GLS, LIAS, LIPT1, LIPT2, MTF1, NLRP3, PDHA1, PDHB, SLC31A1
